Paper: PMC8779006
Source: Rummagene, which extracts columns of genes from supplementary tables. Genes are given as human symbols even where the study used another organism, and not in the table's order.

Column: molecules-27-00389.nxml--Genotype
Caption: The main carbohydrates detected in juices were glucose and fructose (**Table 4**)  Carbohydrate content (g L−1) of pomegranate juicesG1G2G3G4G5PSDCVLWD
Genes (6): DCX PRB3 BAG6 C6orf47 GPANK1 MLC1
